Paper: PMC9791005
Source: Rummagene, which extracts columns of genes from supplementary tables. Genes are given as human symbols even where the study used another organism, and not in the table's order.

Column: alm-43-3-280-supple.xlsx-Table_S1-Unnamed_1
Caption: fibrosis, mineral metabolism disorders, and congenital myasthenic syndromes (curable diseases: Table 1; full list: **Supplemental Data Table S1**)
Genes (251): ALDH4A1, PLEC, GATM, DPAGT1, PCCA, COQ7, CYP17A1, MMADHC, HBB, UGT1A1, SYT2, PYGM, NPC2, SLC25A32, PHGDH, MMUT, GBA1, CFTR, PCBD1, CD3D, CBS, GYS2, ASS1, GFPT1, GCSH, NHEJ1, ARSB, RAPSN, ETFDH, PC, PTS, CPS1, AGRN, PDSS2, OXCT1, POR, G6PC1, COLQ, AMN, NR0B1, FLAD1, MUSK, SLC25A1, SLC30A10, GBE1, MMAB, ALDOB, ACAT1, COQ4, ETFB, COQ8A, LRP4, IDUA, MYO9A, SLC26A4, TTPA, PHKA2, SLC22A5, ILDR1, CPT1A, HBA1, OTOF, PHKB, HMGCL, LIPA, PHKG2, SLC7A7, HPRT1, HSD17B4, CHRNE, TMPRSS3, GMPPB, ACADM, ALG14, SLC2A1, MCCC1, SLC5A7, GAA, MPI, MTHFD1, SLC52A2, LIG4, MMAA, GALE, LMBRD1, KCNJ11, MYO7A, CPT2, AGL, PTPRC, GALNS, HADHA, ALDH7A1, HGD, ADA, TPK1, SLCO1B1, AK2, IL7R, SLC2A2, GYS1, MLYCD, BTD, COQ2, SLC6A8, COQ8B, ACADVL, SLC39A14, ETFA, SLC37A4, COQ6, NT5C3A, GLUD1, CDH23, GJB2, PFKM, ATP7B, BCKDHA, IVD, SLC6A19, COQ9, GPHN, SLC25A13, MAN2B1, SLC19A3, ACAD9, ALDH5A1, SLC25A15, DOK7, SCN4A, ALDH3A2, PDHB, SLC46A1, SLC52A3, CACNA1A, DCLRE1C, PJVK, ARG1, TAT, PNPO, DLAT, JAK3, CHRNB1, HADH, TH, HIBCH, TMC1, HBA2, GATA1, CA5A, CHRNA1, PDP1, PHYH, SLC25A20, ATRX, FAH, PGAM2, OTC, SLC39A4, GLDC, PHKA1, CHAT, AGA, SERPINA1, CUBN, RAG2, STAR, PSPH, ABCD4, GALK1, MCCC2, GJB3, SNAP25, HSD3B2, TPP1, ABCC2, CD3E, DDC, AMT, COCH, PEPD, BCKDHB, GCH1, MTHFR, ASL, HLCS, AUH, HSD17B10, HPD, SLCO1B3, LAMB2, LIAS, MYO15A, PLPBP, PAH, PNP, FOXN1, PCCB, NPC1, PREPL, MTR, NFKBIA, TCN2, PDHA1, MYH9, IL2RA, ALG2, IDS, GJB6, HADHB, CHRND, CYP27B1, COL13A1, QDPR, GCDH, ETHE1, MOCS2, ACADS, PYGL, SUCLA2, GAMT, MTRR, LCK, APTX, ALPL, CP, LDHA, RAG1, PSAT1, ECHS1, MOCS1, CYP11B1, ZAP70, FOLR1, PDHX, IL2RG, STK4, MMACHC, ALDOA, GALT, G6PD, PCDH15, HMGCS2, DBT, HCFC1, CTNS, NAGS, GLA, PDSS1, CYP27A1, CYP21A2

Column: alm-43-3-280-supple.xlsx-Table_S2-Unnamed_5
Caption: fibrosis, mineral metabolism disorders, and congenital myasthenic syndromes (curable diseases: Table 1; full list: **Supplemental Data Table S1**)
Genes (22): SLC19A3, SLC2A1, CACNA1A, BCKDHB, GFPT1, CPT1A, APTX, SLC25A15, HADHA, CFTR, GCDH, MCCC2, PDHA1, ASS1, HSD17B4, ECHS1, ATRX, SLC25A13, AGL, NPC1, ACADS, IDS
